Paper: PMC12419115
Gene lists read by software from the paper's tables and supplementary files (Rummagene). Names were converted to human gene symbols, whatever the organism studied; row order is not kept.

Column: mmc1.xlsx-S2-Unnamed_3
Genes (295): DQX1, HTRA2, DLK1, HK1, OAZ2, SLIT2, PPL, XKR4, SLC1A7, NDP, PAM16, SLC25A10, DPYD, SLC9A3, ANK2, PAX9, VASN, FNDC3B, ENTPD6, SEC14L5, NKAIN2, CALCB, RNPC3, STK32B, LRRC3B, EDNRB, NCAPG2, MBD1, NAGPA, TUB, TCEA1, PCNX1, TENM3, EFHD1, RALYL, LRSAM1, FAM234B, TSPAN19, RACK1, PAMR1, PRKAA2, ATOSA, FLT1, TNS3, P4HB, OSBP2, PLCE1, CHD3, TRIM41, EIF1AD, CRHR2, TFAP2B, ONECUT1, MCRIP1, CZIB, NMRAL1, MYSM1, FGGY, POMP, CYTL1, PTPRT, GSG1, TTN, EPRS1, RNASEH2A, PHKA2, TPPP, PRMT5, RASGEF1C, SLC46A3, WDR33, GSK3B, MYO3A, ESR1, ATP9B, DAB1, DUSP7, CDK5RAP1, NCAPG, LDB2, SFRP2, GIGYF2, QTRT2, LYN, SYNE1, MMP7, NEK6, ADGRG2, IFT38, TAFA2, AKAP6, EZH2, SLC6A15, DAXX, FGF14, MYO7B, TAF6, C8B, MYT1L, GSG1L, CD244, SFT2D3, GCDH, C8A, EPC1, PHLPP1, CPT2, PCDH9, GPR17, SLC12A7, EVI5, TGS1, ESRP2, NPAS2, ARVCF, ADCY2, AFDN, CPEB1, DNAJA3, CACNA1C, SALL3, SNX1, MAP3K9, MEX3D, ITGB8, MIPOL1, GPC5, SYCE2, CORO7, GRM8, MAGOH, HEBP1, GLOD5, HAUS4, BEST2, RPS17, IER3, SLC25A21, ZNF609, KIAA1755, LACTBL1, ECHDC2, FLRT2, MAPK10, SLC44A3, GCGR, LRP5, LIMS2, ANO2, MYRFL, TMEM108, MRPL12, EPM2A, MGAT4C, KLF8, CLIC5, DST, RAPSN, LHX2, FARSA, EFHC2, STK33, DRD3, POLA1, NEDD4, INPP4A, TLX2, SIPA1L1, HDAC4, TTC9, TACSTD2, RPS20, AMPD3, DDR1, ADCY1, ADM, GLIS2, ZMYND19, LRRIQ1, RGR, ARAP2, SHPRH, CXXC1, TMEM245, NPHS1, B2M, COMT, PTPMT1, STAB2, PATL2, M1AP, RBFOX1, HDAC9, AUP1, SF3B2, RPRD1B, SMYD1, RPL12, ATXN1, FBXO30, FAM241A, SUPV3L1, MSRA, METTL25, PDCL3, MCM3, UEVLD, FYB2, PDE3B, PXDN, BPNT1, ARL16, OMA1, FAT4, SPRED1, CELF1, LCORL, MGARP, RFX7, RNF144A, CALR, HUNK, TSLIG3B, PPIB, TGM2, TRDN, NALF1, PCDH10, ESYT2, COL15A1, TRIP13, SPTY2D1, ANKRD26, NDUFC1, SNX22, TERB2, NLRC3, CDIPT, RAD23A, LRRC4B, LOXL3, NAA15, TUBGCP5, CCDC169, LRP8, SLC30A10, FHIT, FGF13, COL4A1, EMP1, INSC, RYR2, NRXN3, VAMP7, CALCR, KDR, MAST1, CHFR, NFX1, LRRC14B, GABRR3, RPL5, MYLIP, CPA6, CSNK1G1, LSM8, COL21A1, B4GALT6, FAT2, TGFBR1, PACS1, STEAP4, RGS20, MBD3, FOXF2, PPP1R27, PTPN13, NFATC1, RASSF9, TMEM158, RYR3, NTS, TMEM131, MDGA2, SLC4A7, HGS, TXNRD2, CCDC88A, DRAP1, INPP5A, ARFGEF1, PSMA1, ATP6V1H, KBTBD4, LRIT1
